Paper: PMC5853108
Gene lists read by software from the paper's tables and supplementary files (Rummagene). Names were converted to human gene symbols, whatever the organism studied; row order is not kept.

Column: v1.xml-Table_1-Gene_Name
Genes (8): MAP4K2, ETS2, MAP3K14, HRAS, PTH1R, CDK6, CREBBP, MAP3K8
